Paper: PMC10796541
Source: Rummagene, which extracts columns of genes from supplementary tables. Genes are given as human symbols even where the study used another organism, and not in the table's order.

Column: 10103_2023_3967_MOESM1_ESM.xlsx-sheet1-Supplementary_Table_S1_Gene_variation_abundance_for_laser_treatment_in_HemECs_cells
Genes (285): ABCE1, ABCG2, ABHD14A-ACY1, ACAD11, ACADM, ACSBG1, ACSM3, ADAMTS14, ADGRE1, ADGRG7, ADM, AGER, AJAP1, ALDOC, ALPI, ALX4, ANAPC4, ANO7, APOBEC3D, APOC1, APOLD1, ARF6, ARHGAP39, ATOH8, ATP6V1B2, B3GNT6, BAG4, BICC1, BNIP3L, BRCA2, BTBD3, C12orf60, C1QTNF9, C1orf162, C1orf50, CALML4, CARMIL1, CASTOR1, CBLN3, CCDC106, CCN2, CCNJ, CD101, CD19, CDCP1, CDH15, CEP68, CFAP210, CFAP45, CGN, CHAC1, CHSY3, CHURC1-FNTB, CIDEB, CIMAP1C, CLDN12, CLDN9, CLINT1, CLIP4, CNBD2, CNDP2, CNRIP1, CNTNAP1, COLEC12, CPLX1, CPNE5, CPNE9, CPOX, CRNKL1, CSGALNACT2, CUEDC1, CXXC4, CYP26B1, DENND2A, DLGAP5, DNA2, DNAAF11, DNASE1L3, ECD, EFNA1, EFNA3, EIF5A, EML5, ERCC5, ERMP1, EXOC6B, FAM162A, FAM199X, FAM234A, FAM47E-STBD1, FANK1, FAR1, FCGBP, FCHSD1, FGFR3, FMO5, FOXO3B, GCLC, GOLIM4, GPATCH1, GPHRB, GPR83, GPR87, GRIK1, GSTM5, GTF2A1, GTF2H4, H1-1, H3C2, HBA2, HBE1, HCAR2, HCN3, HLA-B, HSPB8, IDE, IGFBP3, IKZF5, IL1RAPL1, IREB2, ITGB2, ITPKC, KAT2A, KCNAB3, KHNYN, KIF14, KLHL30, KLK8, KNDC1, LBHD1, LDLRAD1, LGR5, LINGO2, LIPK, LMBR1, LNP1, LOX, LOXL2, LOXL3, LRBA, LRP1, LRPPRC, LRRC40, MAP3K11, MAP3K12, MATR3, MBLAC1, MCMBP, MED20, MFSD1, MLLT6, MMP11, MMP19, MN1, MOCS2, MORN3, MRM2, MRPL12, MT1X, MT2A, MTLN, MTMR7, MTPAP, MTRR, MTUS2, MYPN, MZT1, NAA15, NABP1, NDRG1, NDUFAF7, NKAIN3, NKX2-3, NME2, NOP9, NTSR1, NUP50, NXF2B, OLFML2A, OPLAH, OR1F1, ORC1, OSGIN1, OXCT2, P4HA1, P4HA2, PANX1, PARM1, PDIA5, PDK3, PFKFB4, PHACTR2, PLIN2, PLS1, PNMA1, POLA2, PPP1R3E, PROSER3, PRR5-ARHGAP8, PRSS53, PTBP2, PWP2, QPCT, RAB1A, RABGGTB, RAI1, RBM23, RBM43, RFTN2, RFX1, RIMOC1, RIN2, RIOX2, RMDN2, RNF31, RORA, RPL17-C18orf32, RSPH14, RTN4IP1, SCFD1, SCN9A, SELENOS, SEPSECS, SERPINF2, SHTN1, SKA3, SLC13A4, SLC1A2, SLC26A4, SLC35B3, SLC4A4, SLC5A2, SLC5A3, SLC6A12, SLC7A6, SOX9, SPAG8, SPATA1, SPDYE5, SPEF1, SPNS1, SPRY2, SRSF1, SSH1, SSTR1, ST3GAL3, STC1, STK32A, STRA6, SYNGR4, SYT2, TBXAS1, TENM2, TET1, TFB2M, THBS1, TMED2, TMEM191C, TMPRSS13, TMTC3, TONSL, TPRG1, TRA2A, TRIB3, TRIM22, TRIM34, TRIM39-RPP21, TSNARE1, TSPAN1, TSSK3, UBLCP1, USF1, VMAC, VPS50, WNT6, ZCWPW2, ZDHHC19, ZDHHC2, ZNF25, ZNF30, ZNF441, ZNF668, ZNF879, ZSCAN5C, ZW10
